Paper: PMC4247151
Gene lists read by software from the paper's tables and supplementary files (Rummagene). Names were converted to human gene symbols, whatever the organism studied; row order is not kept.

Column: 12864_2014_6674_MOESM7_ESM.xlsx-TableS3a-Analysis_of_stranded_information_using_an_automated_procedure_for_strand_specifc_RNA_sequencing
Caption: annotation and explanations for why these DEGs arise in this comparison and Additional file **7**  Additional file 7: Table S3. List of all differentially expressed genes found in the DE analaysis between non-stranded and strand specific data. (XLSX 72 KB)
Genes (19): RGPD6, MYH1, RBM7, NOSTRIN, SPATA31H1, ENTPD1, SPTB, SLC16A4, SPDYE2, SPDYE2B, YPEL4, EML5, FLG, SPDYE3, PLCD4, MYH13, C22orf23, OMG, NECAB1
